Paper: PMC6964913
Gene lists read by software from the paper's tables and supplementary files (Rummagene). Names were converted to human gene symbols, whatever the organism studied; row order is not kept.

Column: pbio.3000585.s017.xlsx-Fig_1G-Unnamed_14
Caption: mean ± SEM. See also S1 Fig and S2 Fig. See S2 Data and **S7 Data**  Excel spreadsheet containing, in separate sheets, the underlying numerical data for panels in Figs 1, 2, 4 and 5 and S3 and S6 Figs.(XLSX)  Click here for additional data file
Genes (7): C7 C6 C5 C3 C2 C4A C9

Column: pbio.3000585.s017.xlsx-Fig_1G-Unnamed_23
Genes (6): DIO3 CENPX UBA7 DIO2 ACKR2 MAB21L3
